Source: Rummagene, which extracts columns of genes from supplementary tables. Genes are given as human symbols even where the study used another organism, and not in the table's order.

Genes (7): CCR7, CD80, ICOSLG, CD86, CD83, IL3RA, LILRB4
Column: jitc-13-3-s001.pdf-2-Anti-human_antibody

Paper: PMC11907081
